Paper: PMC6053446
Source: Rummagene, which extracts columns of genes from supplementary tables. Genes are given as human symbols even where the study used another organism, and not in the table's order.

Column: 41598_2018_Article_29279.nxml--Gene
Caption: an important population-specific resource for clinical diagnosis of rare disease variants in the Aboriginal population**1**  Summary of genotype frequencies in the Aboriginal Australian study population for putative high burden pathogenic variantsHetSCN5ADSPPHFECOL5A1LDB3ZFYVE27TYRROM1OFD1FMO3GNPATADAMTS13KLKB1CFTRFECHGAAIL7RRARSESR1ATP6V0A4ACADSRPGRIP1GCDHMAG
Genes (24): ACADS, ADAMTS13, ATP6V0A4, CFTR, COL5A1, DSPP, ESR1, FECH, FMO3, GAA, GCDH, GNPAT, HFE, IL7R, KLKB1, LDB3, MAG, OFD1, RARS1, ROM1, RPGRIP1, SCN5A, TYR, ZFYVE27
